Source: Rummagene, which extracts columns of genes from supplementary tables. Genes are given as human symbols even where the study used another organism, and not in the table's order.

Genes (8): ATP5PF F10 F2 F3 F5 F7 F8 F9
Column: humu0035-0076.nxml--Patient
Caption: seven of these patients, the first episode occurred after recruitment to the study (Table **3**)  Clinical Course of Patients with Further Details of Hematological and Immune InvestigationA. Features at referralPtF1.1F1.2F2F3F4F5F6F7F8F9

Genes (7): ATP5PF F2 F3 F5 F7 F8 F9
Column: humu0035-0076.nxml--Unnamed_0

Paper: PMC3995017
